Paper: PMC11673107
Source: Rummagene, which extracts columns of genes from supplementary tables. Genes are given as human symbols even where the study used another organism, and not in the table's order.

Column: biology-13-01048.nxml-Table_3-Gene
Genes (6): FDFT1, GAPDH, LSS, MSMO1, NSDHL, SQLE
